Paper: PMC7416417
Source: Rummagene, which extracts columns of genes from supplementary tables. Genes are given as human symbols even where the study used another organism, and not in the table's order.

Column: 12943_2020_1239_MOESM3_ESM.xlsx-S3_Primers-Gene_symbol
Caption: Additional file 3 : Table S3. Sequences of primers utilized in this study
Genes (18): FTO TMED7 VCAN GAPDH YTHDF2 ABCA4 CYP4F3 IGF2BP1 ADAMTS14 YTHDF1 LYPD1 IGF2BP3 TP53I11 ALKBH5 IL17RB POU2AF3 IGF2BP2 COCH
